Paper: PMC12373873
Gene lists read by software from the paper's tables and supplementary files (Rummagene). Names were converted to human gene symbols, whatever the organism studied; row order is not kept.

Column: 41541_2025_Article_1231.nxml-Table_1-Alternative_frequency
Genes (6): GAA, AGA, DOCK11, MPG, CAT, TAT
